Paper: PMC11270856
Gene lists read by software from the paper's tables and supplementary files (Rummagene). Names were converted to human gene symbols, whatever the organism studied; row order is not kept.

Column: 12967_2024_5519_MOESM3_ESM.xlsx-Co-DEGs-Co_DEGs
Genes (372): AACS ABCA3 ACP5 ACTL6A ADCY9 ADH1B ADRB2 AGER AHCY ALDH2 ALOX5AP APOBEC3G APOC1 APOD APOL3 AQP1 ARHGEF6 ASPM ATAD2 AURKA AURKB BNIP3 BOP1 BTK BTN3A2 BUB1 C14orf132 C1QA C1QB C3AR1 C4BPA C5AR1 C7 CACNA2D2 CALU CAPN3 CBS CBX7 CCL14 CCL18 CCL19 CCL5 CCNA2 CCNB1 CCNB2 CCR1 CCR7 CCT3 CCT5 CD14 CD163 CD1C CD2 CD247 CD302 CD37 CD3E CD4 CD40 CD48 CD52 CD53 CD69 CD83 CD84 CDC20 CDC25A CDCA3 CDH5 CDKN3 CEBPA CENPA CEP55 CFD CH25H CHRDL1 CIITA CKS1B CKS2 CLEC10A CLEC3B CLIC2 CLIC5 COL14A1 CORO1A CPA3 CPB2 CPVL CSE1L CSF1R CSF2RA CTSD CTSE CTSH CTSS CYB5A CYBB CYC1 CYFIP2 CYP27A1 CYP4B1 DCN DONSON DPEP2 DPT DPYSL2 DSG2 DSP DTL ECT2 EEF1E1 EGR2 EIF4EBP1 EMCN EMG1 ENPP2 ENTPD1 EVI2B EVL EXOSC4 EZH2 F13A1 FABP4 FBLN5 FBP1 FCER1G FCGRT FCN1 FCN3 FEN1 FGL2 FGR FHL1 FHL5 FMO2 FNBP1 FOLR1 FOLR2 FOS FOXF1 FOXM1 FRZB FUCA1 FXYD6 GCLM GGH GIMAP4 GMFG GMNN GMPS GPI GPR65 GPSM3 GPX3 GYPC GZMK HCK HCLS1 HELLS HIGD1B HLA-DMA HLA-DMB HLA-DPA1 HLA-DPB1 HLA-DQB1 HLA-DQB2 HLA-DRA HLA-E HLA-F HLF HMGB2 HMMR HS3ST2 HSD17B6 HSPB8 HSPD1 HSPE1 IFI30 IGFBP7 IGSF6 IL10RA IL7R ILF2 IQGAP2 IRF8 ITGA8 ITGAM ITGB2 ITK ITM2A JAM2 KCTD12 KIF11 KIF14 KIF20A KIF2C KIF4A KLF2 KLRB1 KMO KPNA2 KRT8 LAMP3 LAPTM5 LCK LCP1 LCP2 LDB2 LIPA LMCD1 LMO2 LMOD1 LPXN LRFN4 LSP1 LST1 LY86 LYZ MAD2L1 MAFB MAL MAPK6 MARCO MCM10 MCM2 MCM3 MCM4 MCM6 MCM7 MELK MEST MFAP4 MGLL MGP MICAL1 MLLT11 MNDA MOXD1 MRPL13 MRPL3 MRPL42 MRPL9 MRPS35 MS4A6A MSH6 MTFR1 MTHFD2 MYO1F NCF1 NCF4 NDN NEK2 NME1 NPC2 NPL NRGN NUP85 NUPR1 OIP5 OLR1 P2RY13 PAFAH1B3 PAICS PAK1IP1 PBK PDIA4 PECAM1 PIP5K1B PLA1A PLA2G1B PLCL2 PLOD2 PLSCR4 POLD2 PPAT PPP1R14B PPP1R16B PRAME PRC1 PRKDC PSMB5 PSMD14 PTGDS PTRH2 PTS PTTG1 PUS7 RAC2 RAD51AP1 RAI2 RAMP3 RASL12 RASSF2 RFC3 RFC4 RFC5 RGL1 RNASE1 RNASE6 RPA3 RPL39L RRM2 RTN1 SAC3D1 SELENBP1 SELL SELP SELPLG SERPING1 SESN1 SFTPA1 SFTPB SFTPC SFTPD SH3BGRL SKP2 SLA SLC15A3 SLC27A3 SLC31A2 SLC34A2 SLC7A5 SLC7A7 SLCO2B1 SNRPD1 SNRPF SNRPG SPARCL1 SPON1 SRGN SSRP1 STC1 STIP1 TACC1 TACC3 TCF21 TEK TGFBR3 TK1 TLR7 TM6SF1 TMEM100 TMT1A TNFRSF1B TNFSF13 TNNC1 TOP2A TPRKB TPSAB1 TPX2 TREM2 TRIM22 TRIP13 TRPV2 TSPAN7 TTK TUBB TUBB3 TXNIP TYMS TYROBP UBE2C UBE2S UBE2V2 UNG VASH1 VIPR1 VSIG4 VWF WDR12 XPOT ZBTB20
